Paper: PMC6691200
Gene lists read by software from the paper's tables and supplementary files (Rummagene). Names were converted to human gene symbols, whatever the organism studied; row order is not kept.

Column: mmr-20-03-2563.nxml--Gene_name
Caption: expression levels were quantified using the 2−ΔΔCq method (19). All primers are listed in **Table I**  Primers for reverse transcription-quantitative PCRCDK2CDC25ACyclin D1MMP-1MMP-9TNF-αIL-6MDM4TRAF3TRAF1PTPN11XIAPβ-actinU6
Genes (9): CDC25A TRAF3 MMP9 XIAP CDK2 PTPN11 TRAF1 MDM4 IL6
